Paper: PMC12229868
Gene lists read by software from the paper's tables and supplementary files (Rummagene). Names were converted to human gene symbols, whatever the organism studied; row order is not kept.

Column: DataSheet2.xlsx-Supplementary_Table_3-Protein
Genes (266): GRN, REG3A, CNTN1, C2, SFTPD, CA2, TRRAP, REG1A, TGFBR3, NID2, SELL, VASN, IGFBP6, MIF, CLEC11A, AOC3, PROC, IL2RA, IL17RA, B4GALT1, FCN2, PTPN6, FCRL5, GP6, TREML2, CD74, MESD, AXL, CCL18, ENPP2, CFHR5, OMD, IL7R, ITGA5, BST1, FUCA1, GP1BA, SOD1, SAA4, PTPRS, HTRA2, LGALS4, PAM, F11, DAG1, GNLY, SPINT2, TIE1, TNC, ANPEP, CRIM1, LILRB5, MEGF9, SPINK5, CD59, TIMP1, MMP3, CDH5, MPO, WFIKKN2, TNFRSF10C, TNXB, ESAM, PLXNB2, SCGB3A1, PLA2G4A, CHL1, PLAU, CDON, ANGPTL4, MEPE, FABP4, F7, CD46, TFF3, TCN2, PDGFRB, F11R, CTSF, PCSK9, STIP1, FCGR3B, MYOC, ITGB1, LILRB1, CHIT1, CNTN4, SNAP29, CD69, CCL14, ICAM1, HAVCR2, RELT, BCAM, EFEMP1, EPHB4, CD177, IL18BP, LTBP2, FETUB, COLEC12, TGFBI, SPINK1, CPB1, FCGR2A, COL1A1, CLEC14A, TMSB10, NCAM1, TNFSF13B, CA4, NPPB, KIT, COCH, RETN, TIMP4, TMEFF2, CSTB, LCN2, OSMR, APOM, TNFRSF1B, LAIR1, TFPI, ROBO1, ITGB2, PAPPA, COL18A1, SPINT1, LILRB2, CD300LG, ANG, PTPRF, THBS4, TPP1, SCARF1, PRCP, CES1, GAS6, PRTN3, PAPPA2, IGFBP7, SEMA7A, CD58, C1QTNF1, ANGPTL3, CPA1, CCL24, CST6, CCL16, ICAM3, CD109, PRSS2, PEAR1, PPIB, UMOD, SERPINA7, VSIG4, CA1, CD93, ICAM2, CCL21, CRELD2, PLTP, EGFR, ITGAM, ALCAM, CTSZ, DSC2, CLEC4C, CRTAC1, CST3, P4HB, ST6GAL1, CD99L2, SCGB3A2, MMP9, DEFA1, GUSB, PILRA, PARK7, IGFBP3, PLA2G7, LYVE1, CA3, NRP1, FAS, DPP4, BLVRB, MB, IL6R, CR2, CD209, DLK1, SPON1, NOTCH1, SULT2A1, BLMH, NID1, MMP2, CTSD, CD163, LTBR, IL1R1, EPCAM, KLK6, TIMD4, HSPG2, CCL2, NOTCH3, XG, VCAM1, SPARCL1, SPP1, QPCT, SERPINE1, CNDP1, PCOLCE, SIRPB1, RARRES2, CRHBP, IGF2R, TNFRSF14, CGA, DKK3, CXCL16, CASP3, IL13RA1, TNFRSF11B, FSTL3, MATN2, FCER2, SHARPIN, CA6, CDH1, PAMR1, SERPINA5, GDF15, LGMN, AZU1, MET, INHBC, SIRPA, ACAN, SELP, PLAT, PIK3C2B, PLAUR, APP, FAP, ENG, PEBP1, PI3, MFGE8, PECAM1, PGLYRP1, SELE, MSMB, LAMA4, MFAP5, ARSA, CCL5, NUDT5, MBL2, PON3, CCL15

Column: DataSheet2.xlsx-Supplementry_Table_4-Olink_Assay
Genes (253): CHL1, MESD, IGFBP1, GDF15, FETUB, CRELD2, SPARCL1, DSC2, CCL24, PDGFRB, COCH, ANG, KLK6, OMD, PTPN6, TCN2, TREML2, CHIT1, RARRES2, P4HB, REG1A, CD163, PEBP1, GP6, NID1, MEPE, DPP4, COMP, FCGR3B, ENPP2, DAG1, CNTN1, FCRL5, NRP1, FUCA1, ARSA, LILRB1, UMOD, GUSB, PROC, BCAM, CST3, TNFRSF1B, ITGB2, F11, SPINK5, PCOLCE, LCN2, TGFBI, PPIB, MIF, PI3, ESAM, IL1R2, SERPINA7, DLK1, EPHB4, XG, TNFRSF14, OSMR, SPINT1, WFIKKN2, FCN2, NUDT5, CNTN4, PTPRS, PAMR1, SAA4, CD58, ITGAM, CA4, CDH1, LTBP2, MATN2, CA6, STIP1, SELL, LILRB2, BST1, CCL5, PON3, SEMA7A, HSPG2, GNLY, PCSK9, IL7R, SELP, FAP, CRHBP, ANGPTL3, TPP1, PLXNB2, CCL18, CCL21, CTSZ, ITGA5, SOD1, CSTB, APP, KIT, MB, LAIR1, VCAM1, ST6GAL1, CPA1, IL17RA, GRN, TIMD4, MMP3, HAVCR2, EGFR, SIRPB1, CPB1, CD93, CGA, TNFRSF1A, CTSD, C1QTNF1, NOTCH1, LTBR, TGFBR3, MMP2, IL1R1, TFF3, PAM, VSIG4, IGFBP6, SELE, PRSS2, NCAM1, SPON1, CTSF, MEGF9, CHI3L1, IL13RA1, FSTL3, CD300LG, REG3A, CD74, ANPEP, PLA2G7, F7, APOM, AOC3, TIMP1, FABP4, CLEC14A, SCGB3A2, B4GALT1, VASN, GAS6, THBS4, ICAM2, PILRA, HTRA2, AXL, TNFRSF10C, CXCL16, ANGPTL4, NID2, BLVRB, CA2, CD99L2, EFEMP1, PRTN3, IGF2R, COL1A1, MFAP5, SPP1, SNAP29, ICAM1, PGLYRP1, ACAN, CCL16, C2, B4GAT1, CLEC11A, TFPI, TNC, CRIM1, CDH5, FCER2, ALCAM, QPCT, DEFA1, AZU1, SCARF1, TMSB10, TNXB, SCGB3A1, ICAM3, COL18A1, ENG, MYOC, MFGE8, SERPINA5, CST6, FCGR2A, FAS, DKK3, CCL15, MSMB, CA3, PLA2G4A, CFHR5, RELT, CD59, PECAM1, CCL2, CA1, CES1, CDON, TRRAP, INHBC, ROBO1, PEAR1, CASP3, MMP9, TIE1, COLEC12, CD209, LGMN, IGFBP3, PTPRF, IGFBP7, SFTPD, SPINT2, PLTP, CD69, LYVE1, CCL14, CR2, ITGB1, IL6R, PRCP, MET, GP1BA, LILRB5, CD109, PLAUR, CD46, CRTAC1, LAMA4, RETN, CD177, TIMP4, TNFSF13B, MBL2, TNFRSF11B, CNDP1, MPO, SPINK1, PARK7

Column: DataSheet2.xlsx-Supplementary_Table_5-EntryNameshort_protein1
Genes (160): REG3A, BLMH, PPIB, ARSA, PRTN3, KIT, DAG1, CCL21, PLAT, CD69, OSMR, FABP4, SAA4, PDGFA, BST1, GAS6, EGFR, ICAM1, PTPRF, CCL15, EPHB4, PLAUR, CDON, MEGF9, PILRA, ENPP2, IGFBP3, CCL2, TFPI, MFAP5, CFHR5, AOC3, IGFBP6, SCARF1, ICAM2, NID2, CD177, IL1R1, CCL24, MSMB, ICAM3, MATN2, APOM, XG, GNB1, PRSS2, CD93, IL1R2, BCAM, FCN2, TIMP1, TNXB, IGF2R, C2, PCSK9, OMD, MFGE8, MMP2, DLK1, PTPRS, SELL, CCN3, FETUB, PON3, CD209, MIF, PEAR1, CD59, MYOC, IL2RA, PLTP, GRN, FCER2, LGMN, DSC2, PARK7, VSIG4, DKK3, TPP1, KLK6, TIE1, SIRPA, BLVRB, NRP1, LCN2, IGFBP2, PEBP1, CYP21A2, MET, AXL, IL6R, CASP3, RETN, LAMA4, EPCAM, NID1, CD109, VWF, CR2, COCH, NUDT5, MT-CYB, CCL16, PROC, QPCT, TFRC, CRHBP, LYVE1, SERPINE1, AMD1, STIP1, CD58, ALCAM, GDF15, THBS4, GP1BA, INHBC, DPP4, CRIM1, MMP3, SPON1, EFEMP1, LDLR, TIMD4, VASN, FCRL5, TFF3, CNTN1, FSTL3, CCL14, CNDP1, MBL2, CCL5, REG1A, GP6, LAIR1, ESAM, CD300LG, GREM1, F11R, MMP9, ST6GAL1, CHIT1, HTRA2, GNLY, CCL18, DEFA1, PAMR1, LTBP2, MYG1, CNTN4, MEPE, MESD, P4HB, NCAM1, IL7R, SFTPD, PECAM1, TIMP4, VCAM1

Column: DataSheet2.xlsx-Supplementary_Table_5-Olink_Assay_protein1
Genes (250): CCL16, LAIR1, PCSK9, CRIM1, IGFBP3, CTSZ, CA3, TNFRSF1A, ANPEP, VCAM1, GDF15, CRHBP, CD59, CTSD, IGFBP6, CASP3, SELL, SEMA7A, PILRA, ACAN, TNFSF13B, TNFRSF14, TRRAP, TNFRSF11B, BST1, CD99L2, IGF2R, MMP3, APP, COL18A1, SPINT1, CPB1, PGLYRP1, SPARCL1, NID2, HSPG2, LYVE1, CCL24, MYOC, RELT, OMD, SELE, INHBC, HAVCR2, CPA1, C2, QPCT, IL6R, ICAM2, DSC2, DAG1, SCGB3A1, CD46, TIMP1, MMP9, CD177, CHL1, COCH, MBL2, MFAP5, CCL5, TNXB, FUCA1, GP1BA, PARK7, EPHB4, ICAM3, BCAM, MET, P4HB, LILRB1, MESD, LILRB5, CD209, PLTP, CCL18, CNTN4, IGFBP7, MIF, TIE1, DLK1, LCN2, FAS, PROC, COLEC12, SNAP29, ENPP2, ANGPTL3, MEGF9, CD58, ANG, CST6, KLK6, MEPE, UMOD, PRTN3, AXL, LILRB2, ST6GAL1, SCGB3A2, SELP, PLAUR, FCRL5, MPO, CD163, CCL14, CD109, IL1R2, NOTCH1, CDH1, RETN, MMP2, TIMP4, CDON, ALCAM, GNLY, FABP4, DKK3, EFEMP1, APOM, PAMR1, CSTB, MATN2, TCN2, TFPI, TMSB10, TPP1, CLEC11A, XG, TNC, AOC3, TIMD4, CDH5, VSIG4, TGFBR3, THBS4, B4GAT1, MFGE8, IL13RA1, ESAM, NRP1, CNDP1, IL7R, NCAM1, B4GALT1, NUDT5, GRN, ICAM1, CRELD2, REG3A, CA2, CNTN1, CST3, CR2, REG1A, PEBP1, SPON1, FCGR3B, PAM, TNFRSF10C, FAP, PPIB, CFHR5, CD74, FETUB, CLEC14A, SPP1, ITGA5, MB, CD93, C1QTNF1, STIP1, SIRPB1, PTPRF, SCARF1, PTPRS, WFIKKN2, COL1A1, SOD1, SPINK5, IL1R1, FCN2, CCL15, SPINT2, GUSB, VASN, CA4, FCER2, ENG, CGA, TREML2, PEAR1, CHIT1, PCOLCE, IGFBP1, ANGPTL4, SERPINA7, CCL2, PTPN6, LTBP2, NID1, SERPINA5, SFTPD, FCGR2A, LTBR, GP6, ARSA, MSMB, PRCP, LGMN, IL17RA, PDGFRB, PON3, PLXNB2, ITGAM, ITGB2, OSMR, RARRES2, FSTL3, DEFA1, SPINK1, GAS6, CD300LG, PRSS2, LAMA4, AZU1, PECAM1, PLA2G4A, F7, ITGB1, PI3, CA1, CD69, TFF3, TNFRSF1B, TGFBI, CCL21, CTSF, CA6, DPP4, CXCL16, EGFR, BLVRB, CES1, SAA4, F11, CRTAC1, HTRA2, KIT, PLA2G7

Column: DataSheet2.xlsx-Supplementary_Table_5-EntryNameshort_protein2
Genes (161): MMP3, NID1, P4HB, EPCAM, NRP1, CD177, INHBC, FSTL3, MMP2, PTPRF, IL2RA, CD58, MFAP5, CDON, GAS6, PEBP1, FCRL5, RETN, CCL14, CCL2, REG1A, HTRA2, GP6, CCL15, IGFBP2, BLVRB, GNLY, SPON1, PRTN3, ARSA, GNB1, GP1BA, F11R, CNTN4, CCN3, CCL21, CRIM1, CD209, KIT, MEPE, FCN2, OMD, THBS4, TIE1, CD300LG, PAMR1, MSMB, CNTN1, REG3A, TFRC, SAA4, LAIR1, CCL18, SELL, ST6GAL1, MMP9, PILRA, AMD1, PRSS2, TIMP1, LTBP2, MATN2, EPHB4, XG, LAMA4, TFPI, IGFBP6, IGF2R, IL1R1, MESD, PECAM1, AOC3, VSIG4, VCAM1, NUDT5, KLK6, NCAM1, AXL, PLTP, CFHR5, TIMD4, LYVE1, FCER2, DKK3, CD109, EFEMP1, OSMR, CD69, APOM, TFF3, PROC, ENPP2, PON3, DLK1, ALCAM, DEFA1, CD93, MIF, ESAM, PLAT, CCL16, SERPINE1, CRHBP, LDLR, VWF, CYP21A2, CHIT1, DAG1, MET, FABP4, PTPRS, MFGE8, IL7R, DSC2, MYG1, QPCT, SFTPD, PARK7, CASP3, EGFR, STIP1, ICAM1, CNDP1, CCL5, ICAM3, DPP4, MEGF9, VASN, PLAUR, PDGFA, IL1R2, MT-CYB, BLMH, SIRPA, PPIB, ICAM2, PEAR1, LCN2, TIMP4, COCH, GREM1, BCAM, CR2, GRN, TPP1, BST1, FETUB, CCL24, SCARF1, MBL2, CD59, TNXB, GDF15, PCSK9, C2, IL6R, NID2, LGMN, ROBO1, MYOC, IGFBP3

Column: DataSheet2.xlsx-Supplementary_Table_5-Olink_Assay_protein2
Genes (251): ESAM, TNC, LAIR1, PGLYRP1, CCL15, FCGR2A, ACAN, CGA, CRTAC1, STIP1, GUSB, TMSB10, GP1BA, HSPG2, TNFRSF1A, CDON, IGFBP1, PTPN6, WFIKKN2, CLEC14A, COL18A1, CSTB, ENPP2, CA1, CCL2, P4HB, AZU1, SPON1, APP, ROBO1, IL7R, MIF, CDH1, ICAM1, TIE1, FAS, OMD, VSIG4, ENG, SPARCL1, PDGFRB, CASP3, PI3, CR2, CNDP1, CST6, GAS6, F7, IL13RA1, INHBC, C1QTNF1, SNAP29, CPA1, PRCP, SPINT1, LYVE1, CTSD, CHIT1, RARRES2, IL17RA, DSC2, PRSS2, FETUB, ST6GAL1, CA3, CD209, DPP4, IL6R, TFPI, CCL5, NCAM1, CRELD2, CFHR5, ANGPTL3, ANG, MBL2, SOD1, EFEMP1, EPHB4, PEAR1, IGFBP7, RETN, PCOLCE, CD74, CXCL16, TIMP1, SPINT2, PCSK9, MMP3, CA2, B4GALT1, SPP1, PRTN3, CD93, REG1A, SCARF1, CD46, SELE, PEBP1, ITGB1, FCER2, DAG1, TNFRSF11B, TNXB, LTBR, MFGE8, GNLY, TNFRSF1B, CD58, CHL1, CRIM1, ITGAM, TPP1, CA6, PLXNB2, MB, PECAM1, IL1R1, MEGF9, AXL, IGF2R, TFF3, ARSA, CCL21, TGFBR3, FSTL3, MEPE, LGMN, PLTP, HAVCR2, CD59, TNFSF13B, ANPEP, MFAP5, AOC3, LTBP2, TNFRSF10C, KLK6, KIT, MMP2, GRN, CES1, MMP9, QPCT, CD99L2, SELP, COCH, PON3, PPIB, ITGB2, TCN2, VCAM1, PTPRF, MATN2, SAA4, CST3, APOM, SEMA7A, CNTN1, FCRL5, CD109, ICAM2, LILRB5, TREML2, DKK3, TIMD4, GDF15, XG, RELT, PLA2G4A, CD177, OSMR, REG3A, VASN, COLEC12, SERPINA7, LCN2, SERPINA5, PILRA, ICAM3, ANGPTL4, NUDT5, CRHBP, PLA2G7, NID2, FABP4, F11, CTSZ, CDH5, COL1A1, CCL24, EGFR, MSMB, FCN2, CCL14, SCGB3A1, B4GAT1, BLVRB, CA4, SFTPD, CD300LG, FAP, ITGA5, MET, ALCAM, IGFBP6, DEFA1, DLK1, SPINK1, MYOC, SIRPB1, IL1R2, NRP1, CPB1, PROC, TRRAP, SELL, PLAUR, LILRB2, PAMR1, PTPRS, SPINK5, BST1, FUCA1, TNFRSF14, MESD, LAMA4, UMOD, C2, IGFBP3, FCGR3B, LILRB1, PAM, THBS4, CCL18, CD69, GP6, CTSF, NOTCH1, TIMP4, CLEC11A, HTRA2, NID1, CCL16, SCGB3A2, MPO, BCAM, PARK7, CNTN4, CD163, TGFBI

Column: DataSheet2.xlsx-Supplementary_Table_6-proteins_symbol
Genes (62): TPP1, AOC3, NOTCH1, ENPP2, PEBP1, LTBP2, UMOD, SFTPD, TCN2, BLMH, CDH1, TNFRSF1A, PDGFRB, LYVE1, LGALS3, B4GAT1, MB, SEMA7A, ACP5, PON3, SERPINE1, C2, PLA2G4A, MPO, FCN2, APOM, NCAM1, NRP1, GP6, PARK7, CDON, ICAM3, ADGRE5, FABP4, MET, MMP2, ANGPTL3, LDLR, F7, PI3, IL33R, MMP3, CPB1, DPP4, SERPINA5, PLA2G7, IGFBP3, SPON1, DAG1, KIT, FSTL3, SOD1, CXCL16, IL7R, CA1, MFGE8, CD59, INHBC, LGMN, GP1BA, CDH5, PCOLCE

Column: DataSheet2.xlsx-Supplementary_Table_7-proteins_symbol
Genes (77): TCN2, FABP4, ITGB1, PON3, SPINT2, NOTCH1, CNTN4, PRSS2, SOD1, ACP5, NCAM1, LGMN, ADGRE5, PLA2G7, GUSB, NOTCH3, CGA, IGFBP1, IL1R1, SCARF1, ITGA5, IL6R, PCSK9, PTPRF, FCER2, COL1A1, BLVRB, LGALS3, IL2RA, STIP1, MB, ST6GAL1, SERPINE1, CDH5, SNAP29, APOM, CTSZ, AXL, IL18BP, MET, SPON1, PTPN6, GP1BA, CDON, LDLR, EPHB4, SFTPD, PLA2G4A, EGFR, IL17RA, FSTL3, ANGPTL4, COLEC12, VWF, IL7R, FCGR2A, ANGPTL3, CD163, SEMA7A, DSC2, ANG, MMP9, C2, IGF2R, PARK7, CDH1, SIRPB1, PROC, CHIT1, CES1, PLAUR, TPP1, MPO, TNFRSF1A, BLMH, UMOD, SPP1
